Paper: PMC8490861
Gene lists read by software from the paper's tables and supplementary files (Rummagene). Names were converted to human gene symbols, whatever the organism studied; row order is not kept.

Column: bsr-41-bsr20211476.nxml--Genes
Caption: from the TCGA cohort and found 22 gene were overlapping genes (Figure 2E and **Table 3**)  Overlapped genes among metabolic pathways related genes and DEGsENPP3GPAT3DGKBPLA2G12BPLA2G2CPLA2G4DETNPPLPAHGPTRIMKLBASPA
Genes (11): ENPP7 ACER1 CKM CKMT2 AMPD1 NOS1 CERS3 PSAPL1 ASAH2 CKB NT5C1A

Column: bsr-41-bsr20211476.nxml--Genes_1
Genes (11): RIMKLB ETNPPL PLA2G2C PAH GPAT3 DGKB ENPP3 ASPA GPT PLA2G12B PLA2G4D
